Paper: PMC5338917
Source: Rummagene, which extracts columns of genes from supplementary tables. Genes are given as human symbols even where the study used another organism, and not in the table's order.

Column: oncotarget-07-54616-s002.xlsx-Sheet1-Unnamed_1
Caption: are indicated and the lists of candidates are shown in Supplementary Table S6 and **Supplementary Table S1**
Genes (38): CIAO2B, MYB, BACE2, CAPZB, RFX6, TNK2, TRDMT1, MLPH, GTPBP10, RERE, TDRKH, LGMN, ARL6IP5, CTBP1, FMO4, NUDT13, PCYOX1L, METTL27, WTAP, MPHOSPH6, PDCD4, VCF1, KLK15, NDUFA9, PMVK, ABR, ARHGAP12, PSMB7, ZNF266, NAALADL2, DNAH14, LYVE1, GIPC2, EFHD1, CPD, UPK3A, ZG16B, ANKEF1

Column: oncotarget-07-54616-s003.xlsx-Table_S6-Unnamed_1
Caption: or more TFs and within open chromatin or active histone marks(H3K27ac) in PCa cells (**Supplementary Table S4**)
Genes (276): CCDC30, SVIP, SRD5A3, GJC3, MCPH1, LRRC34, ELOVL2, CIAO2B, PAPSS2, DHFR, GYG1, PDCD4, GRHL3, BCAP29, ABR, PITRM1, CATSPERB, FMO4, AIDA, QRSL1, SLC22A4, C2CD2, EXTL2, IL20RA, F5, CDC16, ELP3, ARHGAP12, IMMT, NTAQ1, TWSG1, UPK3A, EXOC4, SLC35F2, EEF1E1, TUSC3, VTI1A, STX8, TTC27, JAML, TTC38, GUCA1B, HLCS, SPATA17, BCAS1, ARHGEF37, MSH3, CHPT1, C1QTNF6, RALB, PRSS22, EIF3H, GIPC2, PDF, ZNF682, LYRM4, UQCC1, ZSWIM1, IFT122, TRIM4, CTBP2, ETFA, GTF2F2, PFKP, PTGR2, ATP6V1A, RIN2, XRRA1, MTMR2, CDHR1, EFHD1, AFMID, LYVE1, ZNF263, LHX6, DNAH14, PDE6B, USPL1, PCDHB7, BMPR1A, TOP1MT, ENDOG, BCL2L14, APIP, RORA, ZG16B, NIP7, MLPH, KCTD10, ZNF266, AKT1, CHURC1, IKZF5, TERF2, SLBP, ACER3, SLC60A2, SETD4, MPZL2, WDR37, LGMN, MPHOSPH6, FAM47E, SMU1, SOHLH2, TNK2, SORBS2, PPIL1, ZNF880, CHMP4C, PAK1, RFX6, SRP68, LGALS3BP, CSTA, PDCD6IP, VCF1, GM2A, B3GNT6, IPMK, ACTR8, CLYBL, MYB, GPLD1, PRH1, PEBP4, NDE1, KL, MNX1, METTL27, CFAP20, PSMB7, PILRA, IGF1R, CCDC32, IP6K3, SLC39A8, TRNT1, GRM7, TTC39C, ANKEF1, BNIP3, ALOX15B, WASHC3, ASB8, NAALADL2, TDRKH, NXN, CNIH4, CTBP1, B3GNT3, BST1, KDM4C, TRIM33, WDR55, RFESD, ZSWIM3, EFR3B, CCDC85C, WNT3, PDE5A, NUDT13, COL26A1, PCYOX1L, ADSS1, SMPDL3A, DOK7, MRPS10, FZD3, C12orf75, TADA2A, PINX1, LDAF1, KCTD9, CCDC40, ASCC1, PRR5L, AURKB, PCSK7, ERAP2, ZNF213, CEP250, MEAF6, ZNF410, CREG1, CPD, C1QTNF1, PDSS2, PMVK, NPC1, DUSP14, GTPBP10, TGM2, TRDMT1, SYK, CRBN, ABCC4, ARFGAP3, RAB30, ZSCAN21, TMEM220, CES2, ZNF79, NPHP4, PHLDB2, NDUFA10, PLCB1, RCBTB1, PLEKHO2, ACADSB, ABHD4, SCCPDH, PREX1, RPL12, SNX31, H6PD, ADA2, ZC3H11A, ATP2C2, BTN2A1, IQGAP2, PCBP3, VAC14, GATC, HSD17B14, MOCOS, IQCH, NDUFA9, CANT1, MRPL35, RFX3, DUSP16, SNUPN, PTK2B, NSUN4, IREB2, IL2RB, ZNF100, BACE2, PAPSS1, ACP6, RSBN1L, COMMD10, NUP98, VPS11, NIPSNAP3A, ZNF615, UPF3A, PRDM1, SSBP3, KLK15, TPM1, HMBS, PTPRE, RTL10, MSMB, SNX14, CAST, MIPEP, PYGB, RPS5, WTAP, RERE, STEAP2, ARL6IP5, ZFP1, CEP120, ARHGAP26, DNAJB12, CAPZB, NEK10, TSEN2, ZDHHC5, HUS1, MPP7, TTC12
